Source: Rummagene, which extracts columns of genes from supplementary tables. Genes are given as human symbols even where the study used another organism, and not in the table's order.

Genes (7): TEP1, OSGEP, TTC5, CCNB1IP1, PIP4P1, APEX1, PARP2
Column: 1471-2164-9-379-S9.xls-chr_14___19-Unnamed_7
Caption: Agilent platform: amplifications at 3p, and 20q, deletions at 4p, twice at 5q, and **9**  Additional file 9Copy number variation for chromosome 14, 19.00–20.00 Mbp. Listed are platforms Agilent 44 k (A), ROMA/NimbleGen 82 k (R), and Illumina 109 k (I), position in bp, clone ID, gene description and name  Click here for file

Genes (15): DOCK3, CACNA2D2, TMEM115, NPRL2, C3orf18, HYAL1, MAPKAPK3, RASSF1, IFRD2, HEMK1, ZMYND10, CYB561D2, HYAL2, HYAL3, CISH
Column: 1471-2164-9-379-S8.xls-chr_3___50-Unnamed_7
Caption: regions, for which additional information is provided in Figure 7 and in Additional files **8**  Additional file 8Copy number variations for chromosome 3, 50.30–50.70 Mbp. Listed are platforms Agilent 44 k (A), ROMA/NimbleGen 82 k (R), and Illumina 109 k (I), position in bp, clone ID, gene description and name  Click here for file

Genes (9): LAMA5, LSM14B, HRH3, TAF4, OSBPL2, RPS21, SS18L1, MTG2, GATA5
Column: 1471-2164-9-379-S12.xls-chr_20___60-Unnamed_7
Caption: proportion of calls (all samples combined, and deletions and amplifications combined) was adjusted to **12**  Additional file 12Copy number variation for chromosome 20, 60.00–60.50 Mbp. Listed are platforms Agilent 44 k (A), ROMA/NimbleGen 82 k (R), and Illumina 109 k (I), position in bp, clone ID, gene description and name  Click here for file

Paper: PMC2547478
